Gene lists read by software from the paper's tables and supplementary files (Rummagene). Names were converted to human gene symbols, whatever the organism studied; row order is not kept.

Genes (5): MC3R, MC4R, MC1R, MC5R, MC2R
Column: 10.1177_1352458512458844.nxml--MCR_subtype
Caption: is likewise anti-inflammatory.1 The distributions and roles of the various MCRs are summarized in **Table 1**  Distribution and functions of melanocortin receptors (MCRs)MC1RMC2RMC3RMC4RMC5R

Paper: PMC3573675
